Paper: PMC6180038
Source: Rummagene, which extracts columns of genes from supplementary tables. Genes are given as human symbols even where the study used another organism, and not in the table's order.

Column: 41437_2018_143_MOESM10_ESM.xls-fitness_1058_SD01-F0
Caption: Supplemental File 1
Genes (9): F3, F7, F5, F11, F8, F9, ATP5PF, F10, F2

Column: 41437_2018_143_MOESM10_ESM.xls-fitness_1088_SD02-G0
Caption: Supplemental File 1
Genes (7): MSH5, C6orf47, PRB3, GPANK1, WHR1, BAG6, CLIC1

Column: 41437_2018_143_MOESM10_ESM.xls-fitness_1089_SD02-C0
Caption: Supplemental File 1
Genes (7): C6, C2, C3, C7, C4A, C12orf57, C9

Column: 41437_2018_143_MOESM10_ESM.xls-fitness_1279_SD01-D0; 41437_2018_143_MOESM10_ESM.xls-fitness_SPP10aC5_SD02-D0
Caption: Supplemental File 1
Genes (7): USE1, DIO3, DIO2, ACKR2, MAB21L3, CENPX, UBA7

Column: 41437_2018_143_MOESM10_ESM.xls-fitness_1565_SD02-F0
Caption: Supplemental File 1
Genes (9): F7, ATP5PF, F2, F12, F11, F9, F10, F8, F5
